Paper: PMC10667332
Source: Rummagene, which extracts columns of genes from supplementary tables. Genes are given as human symbols even where the study used another organism, and not in the table's order.

Column: mmc5.xlsx-Sheet1-Unnamed_12; mmc5.xlsx-Sheet1-Unnamed_13
Caption: BZIP transcription factor G [MAFG] and rs1609810 (top binding candidate TF, highly divergent homeobox) (**Table S4**)  Table S4. Predicted transcriptional factors binding to rs7034653 and rs1609810 from protein-binding microarrays, related to Figures 4 and 5
Genes (29): ATF3 BARHL1 BARHL2 CREB1 FOSL2 FOXR1 GFI1 GFI1B HDX HMX1 HMX2 HMX3 HOXD13 IRX3 IRX4 IRX5 IRX6 MAFG MEIS1 MEIS2 MEIS3 NFE2L2 PKNOX1 PKNOX2 SNAI1 SOX4 TGIF1 TGIF2 XBP1
